Paper: PMC5349891
Source: Rummagene, which extracts columns of genes from supplementary tables. Genes are given as human symbols even where the study used another organism, and not in the table's order.

Column: oncotarget-07-85987-s002.doc-0-Gene_symbol
Caption: most significantly associated with FZD7 (r = 0.664, p = 5.6E-66; Figure 3A and **Supplementary Table S1**)
Genes (75): ABCC3, ACSS3, ACTN1, ALCAM, ANXA1, ANXA2, ARSJ, C1R, C1RL, CASP1, CASP8, CAST, CAVIN1, CD44, CEBPB, CHI3L1, CLASP2, CLIC1, COL8A2, CUEDC2, DNM3, DPYD, DRAM1, EFEMP2, ELK3, EMP1, EMP3, EPHB4, FZD7, GPR17, GSTA4, HRH1, IQGAP1, KANK2, KIF21B, KLRC3, LGALS3, LRP10, LTBP1, MCUB, MLLT11, MRC2, MSN, MYT1, NAMPT, NIBAN1, PAK5, PCSK5, PDPN, PLA2G5, PLP2, PLPPR1, PLS3, PYGL, RAB33A, RBM47, RREB1, SERPING1, SHC1, SLC1A1, SLC2A10, SRPX2, STEAP3, STMN1, SWAP70, SYPL1, TMBIM1, TNC, TNFRSF1A, TRIM22, TRIP6, WASF1, YAP1, ZNF217, ZNF248
